Paper: PMC9197505
Source: Rummagene, which extracts columns of genes from supplementary tables. Genes are given as human symbols even where the study used another organism, and not in the table's order.

Column: fpubh-10-917563.nxml--Unnamed_0
Caption: and odds of ASD with ID, and between TNF-α and ASD with ADHD (Supplementary **Table 3**)  The adjusted relationship between cytokines and odds of ASD, stratified by co-occurrence of ID and ADHD, when comparing mothers of 318 ASD-cases to mothers of 429 unaffected individuals selected from the cohortIL-1βIL-2IL-4IL-5IL-6IL-7IL-8IL-10IL-12IL-13IL-17GCSFGMCSFIFN-γMCP-1MIP-1βTNF-α
Genes (11): CCL2 CSF2 CSF3 IL10 IL13 IL17A IL2 IL4 IL5 IL6 IL7
